Paper: PMC3669123
Gene lists read by software from the paper's tables and supplementary files (Rummagene). Names were converted to human gene symbols, whatever the organism studied; row order is not kept.

Column: epi-8-317-s01.pdf-10-Unnamed_0
Caption: different types of non-transformed human cell strains plus Epstein-Barr virus-transformed lymphoblastoid cell lines (LCLs; **Table S1**)
Genes (6): TBX2 TBX1 TBX18 TBX4 TBX15 TBX3
